Paper: PMC4048223
Source: Rummagene, which extracts columns of genes from supplementary tables. Genes are given as human symbols even where the study used another organism, and not in the table's order.

Column: pone.0099372.s002.xls-T_vs_N_up-Unnamed_41
Caption: T/N>1.5 or N/T>1.5. From five paired samples we identified hundreds of significantly differentiated lncRNAs (**Table S2**)  Differentially expressed lncRNAs. (XLS)  Click here for additional data file
Genes (179): ABL2 ACAA2 ACACA ACSL1 ADARB2 ADGRG2 AKIRIN2 ANKRD44 ARFGAP1 ARHGAP1 ARHGEF38 ATG10 ATG12 ATP8A1 BACC1 BBIP1 BRD4 BRI3 BTBD19 C3 C8orf34 CCNC CEMIP2 CEP152 CEP57 CEP85L CHD3 CHKB CLDND1 CLTCL1 CPB2 CYFIP2 CYREN DHDDS DIAPH1 DISC1 DMTF1 DNAH6 DNASE1L1 DOK2 ECSIT EFHD2 EIF4E3 ELMO1 EMX2 ERG ERICH6 EZH1 FAM149B1 FAM169A FGD4 FILIP1 FYB1 GATAD2B GATD3 GFRA2 GHITM GPR85 H2AC18 H2AC19 HCST HMGB1 HNRNPK HOXB9 IFIT2 IFIT3 INPP4B INPP5F ITCH ITGB2 ITGBL1 KCNMB3 KCNQ1 KEL KLHL2 KLHL8 KMT2E KPLCE LBX2 LHX8 LONP2 LY6E MACROD2 MAP2K1 MAP3K14 MAP7 MED14 MED15 MEIOC METTL15 MLANA MOCOS MTHFS MUSK NAT14 NBPF3 NCOR1 NEK2 NETO1 NIPBL NR1I2 NRSN2 NUP50 OGT OR2L13 OSBPL9 PBX1 PCGF1 PDCD4 PDE4DIP PDSS2 PHKA2 PLD5 PPP1R35 PRKCE PRKD3 PTK7 PTPN11 PTPN14 PXDC1 QSOX1 RAB11B RAB3GAP2 RAP1A RASGRF1 RBL1 RNASEK RPL10 SACK1A SERPINB2 SERPINE3 SETDB1 SHANK2 SHOC2 SHROOM2 SIK2 SLC16A1 SMARCD3 SNCAIP SOX12 SPATA32 SPMIP2 SPNS3 SSC5D ST20-MTHFS ST7 STAU1 STMN1 SUCLG1 SUCO TBK1 TCEA3 TIAL1 TMEM140 TMEM243 TMEM255A TNXB TRIM39 TRIM47 TRIM59 TSNAX TUFT1 UBE2B UGP2 ULK2 USP24 USPL1 VMP1 WDR70 WHR1 YBEY ZC3H13 ZCCHC7 ZFHX2 ZNF138 ZNF286A ZNF547 ZNF609 ZNF804A

Column: pone.0099372.s002.xls-T_vs_N_down-Unnamed_41
Genes (186): ADAM22 ALDH1L1 ALG13 ALKBH4 ANKMY2 ANKRD28 ARID4A ARIH2 ARL17A ARRDC3 ATXN3 ATXN7L1 BCO1 BCOR BMP7 BMPR1B BRINP3 BZW2 CACNA2D4 CAMTA1 CAPRIN2 CATSPERT CCDC144A CELF5 CFLAR CHRNA4 CHURC1-FNTB CIRBP CLMN CNN3 COPG2 CTDP1 CUX1 CYB5D2 CYP51A1 DBH DOCK9 DTWD2 EIF3L ELOA2 EMSY ENDOV ERBB4 ERCC6L2 ERV3-1 ERVV-1 FAAP100 FBXO31 FBXO5 FEM1A FHIT FNTB GABPB1 GATA3 GGNBP2 GOLGA4 GRHL2 HEATR4 HEBP1 HERPUD2 HEXIM2 HIC1 HNRNPU HOXA5 HOXB3 HOXB6 HOXB9 HOXC4 HOXC6 HOXD4 HOXD9 HSD17B3 HSFX1 HSFX2 JKAMP KATNAL2 KCNQ1 KDM4A KIAA1217 KLC3 KTI12 LCAT LGR5 LIMS3 LRWD1 MAL MAPKAP1 MAX MDM4 MELTF MGAT5 MMS22L MPPED2 MYO16 NAB1 NCR1 NDUFS7 NEK11 NR2C2 NR3C2 NRIP1 NSMCE2 NT5DC1 NUDT16 NUP54 OR2T29 ORAI2 ORMDL3 PAM PAPPA PCDH9 PDE4DIP PDZRN3 PIAS2 PLP1 POLR2J POLR2J3 POU5F1 PRKCA PRKCQ PRKRA PRKRIP1 PSMD13 PTK7 PTPN3 PTPRM PYM1 RAD51 RBL2 RBM26 RBM5 RECQL5 REPS1 RNF213 ROS1 RPH3AL RSRC1 RYK SCAI SEC24C SEMA6D SERF1A SERF1B SFI1 SH2B2 SLC19A2 SLC24A5 SLC25A25 SLC35A3 SMIM5 SMN1 SMN2 SNX10 SPDYE2 SPDYE2B SPDYE6 SPTLC1 SSX3 ST18 ST3GAL3 STAM SYN2 TCERG1L TEDC2 THRB TOR1AIP2 TP73 TRA2A TRERF1 TSPAN8 TSSK4 TXNDC12 UBAC2 UBE2G2 USP24 WASL WFS1 WLS ZBTB46 ZMPSTE24 ZNF473 ZNF667 ZNF790 ZNF821 ZNRD2 ZZEF1

Column: pone.0099372.s006.xls-T_vs_N_up-Unnamed_30
Caption: them, 458 were significantly upregulated and 413 downregulated (P<0.05; FC>1.5) in the RCC samples (**Table S6**)  Differentially expressed mRNAs. (XLS)  Click here for additional data file
Genes (428): A4GALT ABCC1 ABCD2 ABITRAM ACER2 ACO1 ACSM2B ACYP1 ADGRE1 ADPRS AHR AMDHD2 AMER3 AMOTL2 ANKLE2 ANKRD33B ANKRD37 ANKRD39 ANXA2 AP1M1 APBA3 APLN APOL1 ARC AREG ARHGAP8 ARID3B ARL10 ASB7 ASIP ASXL1 ATP9B BAX BBS7 BICD1 BID BMF BMP2K BROX C17orf107 C21orf91 C5AR1 C9orf72 CAMK2D CARS1 CASK CBX4 CCDC117 CCND1 CD14 CD33 CDC20 CDC42 CDK5RAP1 CDKL3 CDKL5 CDYL2 CEBPE CELA1 CENPN CEP20 CFAP210 CFAP410 CFB CHAC1 CHCHD7 CHD6 CHM CHRM2 CHRNE CHST10 CISH CLBA1 CLDN1 CLDND1 CLEC4M CMTM2 COG6 COL13A1 COX10 COXFA4L3 CRCP CREM CRIM1 CRY1 CRYAB CRYBA2 CTSO CTSZ CUL4A CYB561D1 CYP2J2 CYSLTR1 DBF4 DENND1A DIP2A DIRAS2 DISC1 DISP2 DLK2 DPH3 DPP9 DRAM1 DRC3 DTX3L EDA EDRF1 EEF1D EEIG2 EFHC2 EFNA3 EGFR EGLN3 EGR4 EID3 EIF1AD EIF2S2 EIF5A2 ELK4 ENPP3 ENTREP1 EPOP EPSTI1 ERICH5 EXOSC9 F7 FAM111A FAM171A2 FAM185A FANCA FANCD2 FBXO11 FBXO39 FCGR1A FCRL2 FEM1B FGFR1 FITM2 FLCN FLT1 FNDC3A FOXD4 FOXD4L1 FOXD4L3 FOXD4L6 FTHL17 FXYD5 GABPB1 GAL3ST1 GAPDHS GGCX GK GLA GNGT1 GPR15LG GUCA1A GUCA2B H1-2 H2AC19 HCFC1R1 HGSNAT HIF1AN HIGD1C HK2 HLA-C HLA-DMA HLCS HMGB1 HMOX1 HRH4 HSD11B1 HSPA4L HSPA6 HUS1B IFI27L1 IGF1 IGFALS IL18R1 IL1RAP IL32 INHBB INSL4 IRF1 ITGAV ITPK1 JPT1 KBTBD2 KCNE3 KCTD17 KDELR2 KIAA0319 KRT72 KRTAP19-1 LAIR2 LARP1B LARP4 LARS1 LAT LBX2 LIMK2 LINGO1 LITAF LRAT LSR LTBR LY6E LYAR LYG2 MAGEB1 MAP4 MAP7D3 MAPK14 MARCHF9 MBNL2 MCL1 MESP1 MET METTL26 METTL4 MICAL3 MIOS MLEC MOG MR1 MRGPRG MRPL22 MS4A7 MTMR6 MYDGF NAA25 NACC2 NAGPA NAPEPLD NCAPH2 NCOA2 NDRG2 NFATC1 NFKBID NHLH1 NHLRC3 NIPAL2 NMB NR1I2 OAS1 OSMR P2RY10 PABPC1 PAK1 PARP14 PCDH11Y PCGF1 PCIF1 PDGFB PES1 PF4 PF4V1 PGAM5 PHLDA1 PHTF2 PILRA PITPNB PLA2G4C PLAAT4 PLAUR PLCXD2 PLEKHF1 PLEKHO1 PLPP7 PLSCR2 PLSCR5 PMAIP1 PNRC1 POC1A POLR2D POU2F1 PPP1R14C PPP1R3B PREX2 PRPS1 PRR3 PRXL2C PUS1 RAB5A RAD51B RASGEF1A RASGRP3 RBBP6 RBFOX2 RBM34 REPIN1 RERE RIC1 RIN3 RNF139 RNF148 RNF170 RPL27A RPS15A RPS20 RPS4Y2 RPS6KA1 RPS7 RSPH6A RUMY1 SAMD8 SAR1A SCAF11 SCO2 SDK2 SELENOS SETD9 SF3B1 SFT2D2 SGSM1 SH2B1 SH2B2 SH2D3C SH3KBP1 SIRPA SIRPB1 SKA2 SLA2 SLC10A5 SLC10A7 SLC16A12 SLC1A3 SLC22A9 SLC37A2 SLC38A10 SLC38A2 SLC4A10 SLF2 SMARCD1 SMC1B SMIM12 SNAP23 SNORC SOCS4 SOD2 SOFU1 SP6 SPAG4 SPATA13 SPRING1 SRMS ST6GALNAC3 STARD4 STEAP2 STK17A STX2 SULT4A1 SYCE3 SYTL4 TANK TAP2 TAS2R10 TBC1D8B TEAD1 TEX264 TEX30 THOC1 THOP1 TIMD4 TK1 TM9SF4 TMEM178A TMEM196 TMEM268 TMEM54 TMEM87A TNFRSF10C TP53INP1 TPD52L2 TRAPPC2 TRIM14 TRIM15 TRIM37 TRIM4 TROAP TRPV3 TSLIG2 TSNARE1 TSPAN10 TYROBP UBAP1 UBE2D2 UBE2S UBE2T UBR1 UGCG UGT3A1 ULBP3 UNC93A UNKL UQCC6 USP12 USP15 VCF1 VEGFA VMO1 VPS50 VTI1A WFDC10B XPO7 YME1L1 ZBP1 ZBTB24 ZBTB37 ZBTB42 ZC3HAV1 ZCCHC10 ZCCHC12 ZCCHC8 ZDHHC14 ZDHHC20 ZMYM3 ZNF133 ZNF169 ZNF350 ZNF407 ZNF580 ZNF596 ZNF628 ZNF761 ZNF765 ZNF780B ZNF808 ZNF83

Column: pone.0099372.s006.xls-T_vs_N_down-Unnamed_30
Caption: them, 458 were significantly upregulated and 413 downregulated (P<0.05; FC>1.5) in the RCC samples (**Table S6**)  Differentially expressed mRNAs. (XLS)  Click here for additional data file
Genes (379): AAGAB ABCG8 ABHD14A ACOT6 ACSM3 ADGRV1 ADH1A ADIRF ALKBH2 AMBP ANGPTL1 ANKRD2 AQP2 ARCN1 ARHGAP6 ARID1B ARL6IP6 ARPP21 ART3 AS3MT ASCL4 ASNS ATG9B ATP1B1 ATXN3 AZI2 BBS4 BCAT1 BEND5 BEX3 BLMH BMPR1B BTAF1 C16orf89 C1orf174 C2orf15 CACNA1G CADPS CALM1 CAMK2N1 CAPN10 CAPN7 CAPN8 CD33 CD9 CDK13 CDK8 CEP295 CEP95 CFAP221 CGNL1 CHAT CHD8 CHRNA4 CIMIP4 CIRBP CLCF1 CLDN10 CLDN19 CMPK1 CNOT2 COBLL1 COL4A5 COL9A2 CSKMT CTSC CYP26B1 DAZAP2 DBF4B DCAF7 DCN DDC DDX50 DGLUCY DHODH DISC1 DMXL2 DPH1 DRC11 DUSP9 EBF2 EDAR EFNA4 EHF EIF3L EIF4G2 ELL3 ELMOD3 ELN EPB41L4B ERAS ERCC5 ESCO1 ESRP1 FAM167A FAM178B FAM3B FEZ2 FGD1 FGFRL1 FIP1L1 FLRT1 FMO4 FN1 FRG2 FUT2 FXYD3 GADD45G GALNT18 GEM GEMIN5 GFRAL GGA1 GGACT GGPS1 GGT1 GLTP GNAI1 GNRH2 GOT2 GP2 GPNMB GREM2 GRHL2 GRIA4 GRIK2 GSTA2 GSTP1 GTF2IRD2 HDDC2 HDHD2 HEATR5B HEPACAM HFM1 HNRNPC HNRNPD HOXB9 HOXD9 HSF4 HSFX2 HSPB7 IFI6 IGDCC3 IMMT INSYN1 IPCEF1 IRF5 ITLN1 IZUMO4 JUP KCNA5 KCNE5 KCNK13 KCNMB3 KIF13A KIF9 KLHL20 KLRG2 KRT32 KRT7 KRTAP5-8 KSR2 LCE2D LCN2 LGSN LHFPL4 LILRB5 LRIG2 LRRC23 LRRC49 LUC7L2 LYPD6B MAB21L2 MAL MAZ MBOAT2 MCM3 MEAF6 MFGE8 MOV10L1 MRO MST1 MTURN MUC1 MUC12 MUC15 MYL1 MYO1B MYOC MYOM1 MYOZ2 NAALADL2 NBR1 NCOA1 NDUFS2 NEK1 NEK3 NELL1 NFX1 NFXL1 NHLRC4 NID2 NIPA2 NOSTRIN NPAS3 NPNT NRCAM NRDC NTN3 NUDT9 NXF1 OAT OGA OMP OR2T12 OR9A4 OSBPL2 OXER1 OXSM PABIR1 PALM PARD3B PAX7 PCDH9 PCGF6 PCK1 PDCD4 PDE9A PDHA1 PIK3C3 PIK3R1 PIP4K2C PIP4P1 PLAU PLD5 PLEKHG5 PNMT PPFIBP2 PPP3CB PROM2 PRR35 PSD PSMC3IP PTBP1 PTGER1 PTPN12 RAPGEF3 RAPSN RBFOX1 RBM25 RBMX RBPMS REG4 RERGL RETN RFESD RFTN2 RINL RNASE4 RNF10 RPN2 RPRM RTL4 RWDD2B S100B SACK1D SALL1 SBDS SCAF8 SCNN1G SCTR SDCCAG8 SDK1 SEC14L5 SEMG1 SEMG2 SEPTIN6 SETD2 SF1 SFPQ SGCA SGIP1 SHROOM1 SIGLEC7 SKA2 SLBP SLC12A1 SLC18B1 SLC22A7 SLC25A29 SLC25A35 SLC25A47 SLC38A12 SLC39A10 SLC44A4 SLC60A1 SLC6A20 SLCO5A1 SORBS3 SPAG7 SPHK1 SPMIP7 SPNS3 SPRR1A SRI SRP54 SRSF1 SSBP4 STOX1 STT3A STT3B STYXL1 SULT1A1 SUPT16H SYNPO TAPBP TBL1Y TCP1 TESMIN TFAP2B TFG THRSP TIE1 TLE1 TMCC2 TMEM131 TMEM207 TMEM260 TMEM61 TNFSF4 TOB1 TPD52L1 TRAFD1 TRDMT1 TREH TREX1 TRPM3 TSC22D1 TSFM TSPAN3 TSPAN8 TUBB2B TYRP1 UBE2O UBR3 UBXN2A UCHL1 UGT1A6 UGT2B10 UNC5C USP54 VIPAS39 VLDLR VPS35 VPS35L VWDE WAS WDR47 WRAP53 WSB1 ZBTB16 ZC3H18 ZCCHC17 ZDHHC16 ZFP62 ZMYM4 ZNF180 ZNF382 ZNF44 ZNF492 ZNF493 ZNF503 ZNF514 ZNF563 ZNF564 ZNF583 ZNF655 ZNF735 ZW10
